Gene lists read by software from the paper's tables and supplementary files (Rummagene). Names were converted to human gene symbols, whatever the organism studied; row order is not kept.

Genes (14): PHF6 TET2 BCOR SETBP1 PTPN11 JAK2 CBL SH2B3 TP53 SF3B1 U2AF1 SRSF2 RUNX1 ASXL1
Column: cancers-17-01229.nxml-Table_1-Unnamed_1

Paper: PMC11988016
